Gene lists read by software from the paper's tables and supplementary files (Rummagene). Names were converted to human gene symbols, whatever the organism studied; row order is not kept.

Genes (40): FBLN1, KISS1, NETO1, NUSAP1, SERPIND1, CTNNBL1, ZNF329, SCGN, SPAG9, PIK3R1, LRRC39, TCIM, MRPL15, ENTPD3, GATAD2B, XPO1, TSPAN8, PKD2L1, SLC7A14, PALS1, SLC43A2, PCOLCE, PALM2AKAP2, SLC4A1, NKTR, ENTR1, MFAP4, MTARC2, GTF2A1, TSGA10, ZNF106, CCP110, COMMD2, CDC5L, RNASE1, DUSP18, MCM2, POMC, GABPB2, GNGT2
Column: 12864_2016_2615_MOESM4_ESM.docx-0-Symbol

Genes (45): SLITRK6, TAFA4, TNNT1, STK32C, USP43, SCEL, LEF1, OTOA, EPHA1, KRT12, PRKCH, ENDOU, CWH43, AGAP2, WNT9B, RAB38, FZD10, RASD1, SLC17A7, CCK, SRPX2, ADRA2B, DCTN1, SYNPO2, SHOX2, SLC12A8, BOK, VIL1, IYD, PRKCD, NTNG1, EPS8L2, NMBR, ATP2A1, SCUBE2, TRPM6, RAMP3, GRID2IP, MYL2, GBX2, FOXP2, COL17A1, GABRD, NKX3-1, TCF7L2
Column: 12864_2016_2615_MOESM5_ESM.docx-0-Symbol

Paper: PMC4857247
